Source: Rummagene, which extracts columns of genes from supplementary tables. Genes are given as human symbols even where the study used another organism, and not in the table's order.

Genes (14): CCL2 CCL5 IL10 IL13 IL15 IL17A IL1RN IL2 IL4 IL5 IL6 IL7 IL9 VEGFA
Column: ijms-26-06461.nxml-Table_4-Cytokine

Genes (12): CCL2 CCL5 CXCL10 IL10 IL13 IL15 IL17A IL2 IL6 IL6R IL7 VEGFA
Column: ijms-26-06461.nxml-Table_5-Parameters_pg_mL

Paper: PMC12250313
